Paper: PMC11187094 (part 1 of 8)
Gene lists read by software from the paper's tables and supplementary files (Rummagene). Names were converted to human gene symbols, whatever the organism studied; row order is not kept.

Column: Table_2.xlsx-OV-gene
Genes (2161): A2M, AAMDC, ABCA1, ABHD11, ABHD12, ABI3BP, ABL2, ABRACL, ABT1, ACP1, ACP5, ACSL1, ACSL3, ACSL4, ACTA2, ACTB, ACTG1, ACTN1, ACTN4, ACTR2, ACTR3, ADAM12, ADAM28, ADAM8, ADAMTS1, ADAMTS12, ADAMTS4, ADAR, ADCYAP1, ADGRE5, ADIRF, ADM, ADRB2, AEBP1, AFDN, AGPAT2, AHNAK, AHNAK2, AHR, AIF1, AK2, AKAP12, AKAP13, AKAP9, AKIRIN1, AKR1B1, ALCAM, ALDH2, ALDOA, ALOX5AP, ANAPC11, ANAPC16, ANGPTL2, ANGPTL4, ANKRD10, ANKRD12, ANKRD28, ANPEP, ANTXR1, ANXA1, ANXA11, ANXA2, ANXA3, ANXA5, AOPEP, AP1M2, AP1S2, AP2M1, AP2S1, APEX1, APLP2, APOA1, APOBEC3G, APOC1, APOD, APOE, APP, APRT, AQP5, ARC, AREG, ARF1, ARF4, ARF6, ARGLU1, ARHGAP24, ARHGAP29, ARHGAP9, ARHGDIB, ARID4B, ARID5A, ARID5B, ARL2, ARL4A, ARL4C, ARL4D, ARL6IP1, ARL6IP5, ARL8B, ARPC1A, ARPC1B, ARPC2, ARPC3, ARPC5, ARPC5L, ARRB2, ARRDC2, ASAH1, ASAP2, ASRGL1, ASS1, ATF3, ATF4, ATF5, ATG101, ATOX1, ATP13A3, ATP1A1, ATP1B1, ATP1B3, ATP2B1, ATP5F1B, ATP5F1C, ATP5F1E, ATP5IF1, ATP5MC1, ATP5MC2, ATP5MC3, ATP5ME, ATP5MF, ATP5MG, ATP5MJ, ATP5MK, ATP5PB, ATP5PD, ATP5PF, ATP5PO, ATP6AP1, ATP6AP2, ATP6V0B, ATP6V0D1, ATP6V0E1, ATP6V1B1, ATP6V1B2, ATP6V1F, ATP6V1G1, ATP6V1H, ATRAID, AURKAIP1, AVPI1, AXL, B2M, B4GALT1, BAG3, BAIAP2, BANF1, BANK1, BASP1, BATF, BAX, BAZ1A, BBC3, BBLN, BCAM, BCAP31, BCAS2, BCAT1, BCL2, BCL2A1, BCL2L1, BCL7B, BCL7C, BCLAF1, BDKRB1, BEX3, BGN, BHLHE40, BHLHE41, BID, BIK, BIRC3, BLK, BLOC1S1, BLVRB, BMP1, BMP2, BNIP3, BNIP3L, BOLA3, BRI3, BRIX1, BRK1, BSG, BST2, BTF3, BTG1, BTG2, BTG3, BUB3, BUD23, BUD31, BZW1, C11orf58, C11orf96, C12orf57, C19orf33, C19orf53, C1QA, C1QB, C1QBP, C1QC, C1QTNF1, C1R, C1S, C1orf162, C1orf54, C20orf204, C3, C5AR1, C6orf132, C8orf82, C9orf78, CACYBP, CADM1, CALB2, CALD1, CALHM6, CALM1, CALM2, CALM3, CALR, CALU, CAMK2N1, CAMLG, CAMSAP2, CAMTA1, CAMTA2, CAP1, CAPG, CAPN1, CAPN2, CAPNS1, CAPS, CAPZA2, CAPZB, CARD19, CARHSP1, CAV1, CAV2, CAVIN1, CAVIN3, CBX3, CCDC12, CCDC50, CCDC71L, CCDC80, CCDC88A, CCL2, CCL20, CCL3, CCL3L3, CCL4, CCL4L2, CCL5, CCN1, CCN2, CCNA1, CCND1, CCNI, CCNL1, CCR7, CCSER2, CCT2, CCT3, CCT4, CCT5, CCT6A, CD109, CD14, CD151, CD163, CD164, CD2, CD24, CD247, CD276, CD37, CD3D, CD3E, CD3G, CD4, CD40, CD44, CD47, CD48, CD52, CD53, CD55, CD59, CD6, CD63, CD68, CD69, CD7, CD74, CD79A, CD79B, CD81, CD82, CD83, CD86, CD8A, CD9, CD96, CD99, CDC37, CDC42, CDC42EP1, CDC42EP3, CDC42EP4, CDC42SE1, CDC42SE2, CDH1, CDH11, CDK2AP2, CDKN1A, CDKN2A, CDV3, CEBPB, CEBPD, CEBPG, CEBPZ, CELF1, CELF2, CERCAM, CFD, CFH, CFI, CFL1, CFLAR, CHAC1, CHCHD10, CHCHD2, CHD1, CHI3L1, CHLSN, CHMP1B, CHMP2A, CHMP2B, CHMP4B, CHPF, CHPT1, CIB1, CIRBP, CIRSR, CITED2, CITED4, CKAP4, CKB, CKS1B, CLDN1, CLDN16, CLDN3, CLDN4, CLDN6, CLDN7, CLDND1, CLEC11A, CLEC2B, CLEC2D, CLEC7A, CLIC1, CLIC4, CLK1, CLMP, CLN8, CLTA, CLTB, CLU, CMTM6, CMTM7, CNBP, CNIH1, CNN3, CNOT6L, COA4, COL12A1, COL16A1, COL18A1, COL1A1, COL1A2, COL3A1, COL5A1, COL5A2, COL6A1, COL6A2, COL6A3, COL8A1, COMMD6, COMTD1, COPRS, COPZ2, CORO1A, CORO1C, COTL1, COX14, COX20, COX4I1, COX5A, COX5B, COX6A1, COX6B1, COX6C, COX7A2, COX7A2L, COX7B, COX7C, COX8A, COXFA4, COXFA4L3, CP, CPA3, CPE, CPM, CPVL, CPXM1, CRABP2, CRACR2B, CRB3, CREB3L1, CREB5, CREG1, CRELD2, CREM, CRIP2, CRISPLD2, CRYAB, CSDE1, CSF2RA, CSNK1A1, CSNK1E, CSRNP1, CSRP2, CST3, CST6, CST7, CSTA, CSTB, CTHRC1, CTNNA1, CTNNAL1, CTNNB1, CTNNBL1, CTSA, CTSB, CTSC, CTSD, CTSF, CTSH, CTSK, CTSL, CTSS, CTSW, CTSZ, CTTN, CTXN1, CUTA, CXADR, CXCL1, CXCL12, CXCL14, CXCL16, CXCL2, CXCL3, CXCL8, CXCR3, CXCR4, CXXC5, CYB5A, CYB5R3, CYBA, CYBB, CYBRD1, CYC1, CYCS, CYLD, CYP1B1, CYRIA, CYRIB, CYSTM1, CYTIP, DAB2, DAD1, DAZAP2, DBI, DCBLD2, DCDC2, DCN, DDAH2, DDIT4, DDR1, DDR2, DDRGK1, DDT, DDX18, DDX21, DDX24, DDX3X, DDX5, DDX6, DEFB1, DEK, DEPP1, DERL3, DHCR24, DHX36, DMAC1, DMKN, DNAAF1, DNAJA1, DNAJB1, DNAJB6, DNAJB9, DNAJC3, DNAJC8, DNTTIP2, DOK5, DPT, DPY30, DPYSL3, DRAM1, DRAM2, DRAP1, DSC2, DSE, DSEL, DSP, DST, DSTN, DUSP1, DUSP10, DUSP14, DUSP2, DUSP23, DUSP4, DUSP5, DUSP6, DYNC2I2, DYNLL1, DYNLRB1, DYRK3, EAPP, EBAG9, EBNA1BP2, EBPL, ECHS1, ECI1, ECM1, EDN1, EEF1A1, EEF1B2, EEF1D, EEF2, EEIG1, EFEMP1, EFEMP2, EFHD2, EFNA1, EGFL6, EGR1, EHF, EID1, EIF1, EIF1AX, EIF1B, EIF3D, EIF3E, EIF3F, EIF3G, EIF3H, EIF3K, EIF3L, EIF3M, EIF4A2, EIF4A3, EIF4G2, EIF4H, EIF5, EIF5A, EIF5B, EIF6, ELF1, ELF3, ELL2, ELN, ELOB, ELOC, EMILIN1, EMILIN2, EML4, EMP1, EMP2, EMP3, EMX2, ENAH, ENO1, ENSA, ENY2, EPAS1, EPB41L3, EPC1, EPCAM, EPHA2, EPS8L1, EREG, ERGIC3, ERLEC1, ERN1, ERRFI1, ETS1, ETS2, EVA1A, EVA1B, EVI2A, EVI2B, EVL, EXOSC4, EZR, FAAP20, FABP5, FAM107B, FAM114A1, FAM162A, FAM177A1, FAM3C, FAP, FAT1, FAU, FBL, FBLN1, FBLN2, FBLN5, FBN1, FBXO32, FCER1G, FCGR2A, FCGR2B, FCGR3A, FCGRT, FDPS, FDX1, FERMT2, FGF7, FGFR1, FGL2, FGR, FHL2, FIBIN, FILIP1L, FIS1, FJX1, FKBP10, FKBP11, FKBP1A, FKBP2, FKBP7, FLNA, FLOT1, FMNL1, FMOD, FN1, FNBP1, FNBP1L, FNBP4, FNDC3B, FNIP2, FOLR1, FOS, FOSB, FOSL1, FOSL2, FOXO3, FOXP1, FRMD6, FSCN1, FSTL1, FSTL3, FTH1, FTL, FUNDC2, FUS, FXR1, FXYD3, FXYD5, FXYD6, FYB1, FYN, G0S2, G3BP2, GABARAPL1, GABPB1, GADD45A, GADD45B, GADD45G, GAL, GALC, GAPDH, GAS6, GATA2, GATA6, GBP2, GCC2, GEM, GFPT2, GFUS, GIMAP7, GIPC1, GJA1, GJB2, GLA, GLIS3, GLO1, GLRX, GLRX5, GLT8D2, GLUL, GM2A, GMFG, GNA13, GNA15, GNAI2, GNAS, GNB2, GNG11, GNG12, GNG2, GNG5, GNG7, GNL3, GOLGA7, GOLM1, GPAA1, GPBP1, GPC1, GPNMB, GPR183, GPRC5A, GPRC5C, GPSM3, GPX1, GPX3, GPX4, GPX8, GRB2, GREM1, GRINA, GRN, GRPEL1, GSDMD, GSN, GSPT1, GSTO1, GSTP1, GTF3A, GTF3C6, GTPBP4, GUK1, GYPC, GZMA, H1-0, H1-10, H1-2, H2AJ, H2AZ1, H2AZ2, H3-3A, H3-3B, HACD3, HAS1, HAS2, HAVCR2, HBEGF, HCFC1R1, HCK, HCST, HDAC2, HDC, HDDC2, HDGF, HDLBP, HEBP2, HEG1, HERPUD1, HES1, HES4, HEXB, HIF1A, HIGD2A, HINT1, HLA-A, HLA-B, HLA-C, HLA-DMA, HLA-DMB, HLA-DPA1, HLA-DPB1, HLA-DQA1, HLA-DQB1, HLA-DRA, HLA-DRB1, HLA-DRB5, HLA-E, HLA-F, HLX, HM13, HMGA1, HMGA2, HMGB1, HMGB2, HMGN1, HMGN2, HMGN3, HMOX1, HNMT, HNRNPA0, HNRNPA1, HNRNPA2B1, HNRNPA3, HNRNPAB, HNRNPC, HNRNPD, HNRNPDL, HNRNPF, HNRNPH3, HNRNPK, HNRNPM, HNRNPR, HNRNPU, HNRNPUL1, HOOK2, HOXA5, HPCAL1, HPGD, HPGDS, HSBP1, HSF1, HSP90AA1, HSP90AB1, HSP90B1, HSPA1A, HSPA1B, HSPA5, HSPA8, HSPB1, HSPE1, HSPH1, HTR3A, HTRA1, HTRA3, ICAM1, ID1, ID2, ID3, ID4, IDH2, IDI1, IDS, IER2, IER3, IER5, IFI16, IFI27, IFI30, IFI6, IFITM1, IFITM2, IFITM3, IFNGR2, IFT57, IGF1, IGF2, IGF2BP2, IGFBP2, IGFBP3, IGFBP4, IGFBP5, IGFBP6, IGFBP7, IGLL5, IGSF6, IK, IL13RA1, IL18, IL1B, IL1R1, IL1RN, IL2RG, IL32, IL33R, IL4I1, IL6, IL6ST, IL7R, ILF2, ILF3, IMP3, ING2, INHBA, INPP5D, INSIG1, IQGAP1, IRAK1, IRF1, IRF2BP2, IRF8, IRS2, ISCU, ISG15, ISG20, ISLR, ITGA3, ITGA5, ITGAX, ITGB1, ITGB1BP1, ITGB2, ITGB5, ITGB8, ITM2A, ITM2B, ITM2C, ITPKC, ITPRIP, ITSN2, JAK1, JARID2, JCHAIN, JMJD1C, JPT1, JSRP1, JTB, JUN, JUNB, JUND, JUP, KCNK1, KCNK15, KCNMA1, KDELR1, KDELR2, KDELR3, KDM6B, KHDRBS1, KIAA1217, KIF5B, KIT, KLF10, KLF2, KLF4, KLF5, KLF6, KLF9, KLK10, KLK11, KLK5, KLK6, KLK7, KLK8, KLRB1, KMT2E, KPNA2, KPNB1, KRAS, KRR1, KRT16, KRT17, KRT18, KRT19, KRT23, KRT5, KRT6A, KRT7, KRT8, KRTCAP3, KTN1, KYNU, LACTB, LAIR1, LAMA3, LAMA4, LAMA5, LAMB3, LAMC2, LAMP1, LAMTOR2, LAMTOR4, LAMTOR5, LAPTM4A, LAPTM4B, LAPTM5, LARP6, LAT2, LBH, LCK, LCN2, LCP1, LCP2, LDHA, LDHB, LEMD1, LEO1, LEPROTL1, LGALS1, LGALS3, LGALS3BP, LGALS9, LGALSL, LGMN, LHFPL2, LHFPL6, LIF, LILRB4, LIMA1, LIMD2, LIMS1, LIPA, LITAF, LLGL2, LMAN1, LMCD1, LMNA, LMO4, LOX, LOXL1, LOXL2, LPIN1, LRATD2, LRP1, LRRC59, LRRFIP1, LSM3, LSM4, LSM7, LSP1, LSR, LST1, LTAP1, LTB, LTC4S, LUM, LUZP1, LXN, LY6E, LY86, LY9, LY96, LYAR, LYN, LYPD1, LYPD6B, LYRM4, LYZ, MACROH2A1, MAF1, MAFB, MAFF, MAFG, MAGED2, MAGOH, MAL, MAL2, MALL, MANF, MAP1B, MAP1LC3A, MAP1LC3B, MAP2K3, MAP3K13, MAP3K8, MAP4K4, MAPK6, MAPRE1, MARCKS, MARCKSL1, MARCO, MBNL1, MBP, MCL1, MCUB, MDH2, MDK, MEAF6, MED10, MED4, MEDAG, MEF2C, MEI1, MEIS2, METAP2, METRN, METTL26, MFAP2, MFAP4, MFAP5, MFGE8, MFSD1, MFSD12, MFSD2A, MGAT1, MGLL, MGMT, MGP, MGST1, MGST2, MGST3, MICOS10, MIDN, MIER1, MIF, MIIP, MLF1, MLF2, MLLT11, MMP11, MMP14, MMP19, MMP2, MMP24OS, MMP7, MMP9, MOB1A, MORF4L1, MORF4L2, MORN2, MPC2, MPHOSPH10, MPHOSPH8, MPP1, MPZL1, MRC2, MRFAP1, MRPL11, MRPL12, MRPL14, MRPL21, MRPL23, MRPL24, MRPL27, MRPL3, MRPL33, MRPL51, MRPS16, MRPS6, MS4A1, MS4A2, MS4A4A, MS4A6A, MS4A7, MSANTD3, MSC, MSLN, MSN, MSR1, MSRA, MSRB2, MT-ATP6, MT-CO1, MT-CO2, MT-CO3, MT-CYB, MT-ND1, MT-ND2, MT-ND3, MT-ND4, MT-ND4L, MT-ND5, MT1E, MT1M, MT1X, MT2A, MTCH1, MTDH, MTHFD2, MTPN, MTSS1, MUC1, MUC16, MXD1, MXRA5, MXRA8, MYADM, MYC, MYDGF, MYH9, MYL12A, MYL12B, MYL6, MYL6B, MYL9, MYLIP, MYO10, MYO1B, MYO6, MYO9B, MZB1, MZT2A, MZT2B, N4BP2L2, NAA38, NAA50, NACA, NAMPT, NANS, NAP1L1, NAP1L4, NAPRT, NASP, NAXE, NBL1, NBPF19, NCKAP1, NCOR1, NCOR2, NDN, NDRG1, NDUFA12, NDUFAB1, NDUFAF3, NDUFAF8, NDUFB10, NDUFB2, NDUFB4, NDUFB5, NDUFB7, NDUFB8, NDUFB9, NDUFC2, NDUFS4, NDUFS5, NDUFS6, NDUFS8, NDUFV1, NECTIN2, NEDD4L, NEDD8, NENF, NET1, NFATC2, NFE2L2, NFIB, NFIC, NFKB1, NFKBIA, NFKBID, NFKBIE, NFKBIZ, NHERF2, NHP2, NIBAN1, NICOL1, NINJ1, NKG7, NKTR, NLRP3, NMB, NME1, NME4, NNMT, NOL7, NOLC1, NOP10, NOP16, NOP53, NOP56, NOP58, NPC2, NPM1, NQO2, NR2F6, NR3C1, NR4A1, NRIP1, NRP2, NSA2, NSD3, NSMCE1, NUCB2, NUCKS1, NUCLEOLIN, NUDC, NUDT14, NUPR1, NXT1, OAF, OASL, OAZ1, OCIAD2, ODC1, ODF2L, OFD1, OGFRL1, OGN, OLFML3, OLR1, OPTN, ORAI2, OSBPL8, OSR2, OST4, OSTC, OTUD1, P4HA2, P4HB, PA2G4, PABPC1, PABPC4, PAFAH1B3, PAIP2, PAK2, PALLD, PAM, PANX1, PAPOLA, PAPPA, PARD6B, PARK7, PARVA, PAWR, PAX8, PCBD1, PCBP2, PCM1, PCNP, PCOLCE, PCSK7, PDCD5, PDCD6, PDE4B, PDE4DIP, PDGFRA, PDGFRB, PDGFRL, PDIA3, PDIA6, PDLIM1, PDLIM2, PDLIM3, PDLIM4, PDLIM5, PDLIM7, PDPN, PDXK, PDZK1IP1, PEA15, PEBP1, PELI1, PER1, PERP, PFDN2, PFDN4, PFDN5, PFKFB3, PFN1, PFN2, PGAM1, PGD, PGK1, PGLS, PGM3, PGRMC1, PHACTR1, PHB1, PHB2, PHF20, PHLDA1, PHLDA2, PHLDA3, PHPT1, PI3, PIK3IP1, PIK3R1, PILRA, PIM1, PIM2, PKIG, PKM, PLAAT3, PLAAT4, PLAT, PLAU, PLAUR, PLD3, PLEC, PLEK, PLEKHB2, PLIN2, PLK2, PLK3, PLOD2, PLP2, PLPP1, PLPP2, PLPP3, PLPP4, PLPP5, PLSCR1, PLTP, PMAIP1, PMF1, PMP22, PMVK, PNISR, PNKD, PNP, PNRC1, PNRC2, PODN, POLR1F, POLR2C, POLR2H, POLR2I, POLR2J3, POLR2K, POMP, PON2, POSTN, POU2F2, PPA1, PPDPF, PPFIBP1, PPHLN1, PPIA, PPIB, PPIC, PPIF, PPIG, PPM1G, PPP1CB, PPP1CC, PPP1R12A, PPP1R14B, PPP1R15A, PPP1R16A, PPP1R2, PPP2CA, PPP2R5C, PPP4R2, PPT1, PRDM2, PRDX1, PRDX2, PRDX4, PRDX5, PRDX6, PRELID1, PRKAG2, PRKCI, PRKX, PRMT1, PRNP, PRPF38B, PRPF40A, PRR13, PRRC2C, PRRX1, PRSS22, PRSS23, PRSS8, PRXL2A, PRXL2C, PSAP, PSENEN, PSMA2, PSMA4, PSMA7, PSMB1, PSMB3, PSMB5, PSMB8, PSMB9, PSMD12, PSMD13, PSME2, PTBP1, PTGDS, PTGES3, PTGS2, PTHLH, PTK2, PTMA, PTMS, PTN, PTOV1, PTP4A2, PTPN1, PTPN12, PTPN7, PTPRC, PTPRE, PTPRF, PTPRK, PTRHD1, PTTG1IP, PTX3, PUF60, PXDC1, PYCARD, PYURF, QPRT, RAB11A, RAB13, RAB1A, RAB20, RAB25, RAB2A, RAB31, RAB32, RAB34, RAB3IP, RAB4A, RAB5C, RAB5IF, RAB7A, RABAC1, RAC1, RAC2, RACK1, RAD21, RAI14, RALA, RALBP1, RAMP1, RAN, RAP1B, RAP2B, RAPGEF1, RARA, RARRES1, RARRES2, RASGEF1B, RASGRP3, RASSF5, RASSF8, RBBP6, RBFOX2, RBM17, RBM25, RBM3, RBM38, RBM39, RBM47, RBM8A, RBMS1, RBMX, RBP1, RBPJ, RBPMS, RBX1, RCAN1, RCN1, RCN2, RCN3, RCSD1, RDX, REL, REXO2, RFLNB, RFXANK, RGCC, RGS1, RGS10, RGS13, RGS16, RGS2, RGS3, RHBDD2, RHEB, RHEX, RHOA, RHOB, RHOBTB3, RHOC, RHOF, RHOG, RHOH, RHOV, RHPN2, RILPL2, RIPK2, RIT1, RNASE1, RNASE6, RNASET2, RND3, RNF130, RNF144B, RNF145, RNF19A, RNF7, RNMT, RNPS1, ROCK1, ROMO1, RORA, RPL10, RPL10A, RPL11, RPL12, RPL13, RPL13A, RPL14, RPL15, RPL17, RPL18, RPL18A, RPL19, RPL21, RPL22, RPL22L1, RPL23, RPL23A, RPL24, RPL26, RPL27, RPL27A, RPL28, RPL29, RPL3, RPL30, RPL31, RPL32, RPL34, RPL35, RPL35A, RPL36, RPL36A, RPL36AL, RPL37, RPL37A, RPL38, RPL39, RPL39L, RPL4, RPL41, RPL5, RPL6, RPL7, RPL7A, RPL8, RPL9, RPLP0, RPLP1, RPLP2, RPS10, RPS11, RPS12, RPS13, RPS14, RPS15, RPS15A, RPS16, RPS17, RPS18, RPS19, RPS2, RPS20, RPS21, RPS23, RPS24, RPS25, RPS26, RPS27, RPS27A, RPS28, RPS29, RPS3, RPS3A, RPS4X, RPS5, RPS6, RPS7, RPS8, RPS9, RPSA, RRAD, RRAS, RRBP1, RSAD2, RSL1D1, RSL24D1, RSPO3, RSRC2, RSRP1, RTF1, RTN3, RTN4, RTRAF, RUNX1, RUNX3, RWDD1, RYBP, S100A1, S100A10, S100A11, S100A13, S100A14, S100A16, S100A2, S100A4, S100A6, S100A9, SAFB2, SAMSN1, SAP18, SARAF, SAT1, SAT2, SCAF11, SCAND1, SCARB2, SCGB1D2, SCGB2A1, SCNN1A, SDC2, SDC4, SDCBP, SDF2L1, SDHC, SDS, SEC11A, SEC11C, SEC61B, SEC61G, SELENOH, SELENOK, SELENOM, SELENOP, SELENOS, SELENOT, SELENOW, SERBP1, SERF2, SERINC2, SERP1, SERPINA1, SERPINB1, SERPINB2, SERPINB6, SERPINB9, SERPINE1, SERPINE2, SERPINF1, SERPING1, SERPINH1, SERTAD1, SERTAD2, SET, SF1, SF3B1, SF3B2, SF3B5, SF3B6, SFN, SFPQ, SFRP2, SFRP4, SGK1, SH2B3, SH3BGRL, SH3BGRL3, SH3BP5, SHARPIN, SINHCAF, SIRPA, SKIL, SKP1, SLA, SLAMF7, SLBP, SLC11A1, SLC12A8, SLC15A3, SLC16A1, SLC16A10, SLC16A3, SLC1A3, SLC25A3, SLC25A33, SLC25A37, SLC25A39, SLC25A5, SLC25A6, SLC2A1, SLC2A3, SLC31A2, SLC33A2, SLC34A2, SLC38A1, SLC38A5, SLC39A14, SLC39A4, SLC3A2, SLC7A11, SLC7A7, SLIRP, SLPI, SLTM, SMAP2, SMARCB1, SMC3, SMCHD1, SMIM14, SMIM19, SMIM22, SMIM3, SMOC2, SMOX, SMS, SMYD3, SNAI2, SNCG, SNRPA1, SNRPB, SNRPB2, SNRPD1, SNRPD2, SNRPE, SNRPF, SNRPG, SNU13, SNX10, SNX2, SNX3, SNX9, SOCS3, SOD1, SOD2, SOD3, SON, SOX17, SOX4, SOX9, SP100, SPAG4, SPAG9, SPARC, SPARCL1, SPATS2L, SPCS1, SPHK1, SPI1, SPIB, SPINT1, SPINT2, SPOCK2, SPON1, SPON2, SPP1, SPRY2, SPSB1, SPTSSA, SQOR, SQSTM1, SRGAP1, SRGN, SRI, SRM, SRP14, SRPRB, SRPX, SRRM1, SRRM2, SRSF10, SRSF11, SRSF2, SRSF3, SRSF5, SRSF7, SS18L2, SSB, SSBP1, SSNA1, SSR2, SSR3, SSR4, SSTR2, ST13, ST6GALNAC4, STARD10, STAT3, STAT4, STK17A, STK17B, STK4, STMN1, STMP1, STRAP, STX11, STX3, STXBP6, SUB1, SUCLG1, SULF1, SUMO1, SUMO2, SUMO3, SURF4, SVIL, SVIP, SWAP70, SYAP1, SYF2, SYNE2, SYNGR2, SYPL1, SYTL3, TACC1, TACSTD2, TAF1D, TAF7, TAGAP, TAGLN, TAGLN2, TALDO1, TANK, TATDN1, TAX1BP1, TAX1BP3, TBCA, TBCB, TBX3, TCEA1, TCEAL4, TCEAL9, TCF4, TENT5A, TERF2IP, TES, TFG, TFPI2, TFRC, TGFB1, TGFB1I1, TGFBI, TGIF1, THAP2, THBD, THBS1, THBS2, THEMIS2, THRAP3, THY1, TIMP1, TIMP2, TIMP3, TIPARP, TJP1, TLE1, TLE5, TLN1, TLR2, TM4SF1, TM7SF2, TMA7, TMED10, TMED3, TMED9, TMEM123, TMEM134, TMEM141, TMEM147, TMEM14B, TMEM14C, TMEM158, TMEM176A, TMEM176B, TMEM179B, TMEM205, TMEM219, TMEM243, TMEM258, TMEM41A, TMEM45A, TMEM50A, TMEM59, TMEM98, TMPRSS3, TMSB10, TMSB4X, TNFAIP2, TNFAIP3, TNFAIP6, TNFAIP8, TNFRSF12A, TNFRSF13B, TNFRSF13C, TNFRSF17, TNFRSF21, TNFRSF9, TNFSF13B, TNNT1, TNRC6B, TOMM20, TOMM7, TOP1, TOR3A, TP53I3, TPBG, TPD52, TPD52L1, TPI1, TPM1, TPM2, TPM3, TPM4, TPP1, TPR, TPRA1, TPSAB1, TPSB2, TPST1, TPT1, TRA2B, TRAT1, TREM1, TREM2, TRIB1, TRIM29, TRIM47, TRIP6, TRIR, TRMT10C, TRMT112, TSC22D1, TSC22D2, TSC22D3, TSPAN4, TSPO, TSPYL1, TSPYL2, TSTD1, TTC39C, TUBA1A, TUBA1B, TUBA1C, TUBA4A, TUBB, TUBB2A, TUBB4B, TUBB6, TUSC1, TWIST2, TXN, TXNDC15, TXNIP, TXNRD1, TYMP, TYROBP, UAP1, UBA52, UBALD2, UBB, UBC, UBE2A, UBE2D1, UBE2D2, UBE2D3, UBE2H, UBE2I, UBE2L3, UBE2N, UBE2S, UBL5, UBXN1, UCHL1, UCK2, UCP2, UFM1, UGCG, UGDH, UPK1B, UPK3B, UPP1, UQCC3, UQCR10, UQCR11, UQCRB, UQCRC1, UQCRC2, UQCRFS1, UQCRH, UQCRQ, USF2, USP12, USP15, UXT, VAMP2, VAMP8, VAPA, VASN, VCAM1, VCAN, VDAC1, VDAC2, VEGFA, VGLL4, VIM, VKORC1, VMO1, VMP1, VPS28, VSIG4, VTCN1, VWA1, WAC, WBP11, WDR45B, WFDC2, WIPF1, WNT7A, WSB1, WTAP, WWTR1, XBP1, XRCC5, XRCC6, YAF2, YBX1, YBX3, YPEL3, YPEL5, YTHDF2, YWHAB, YWHAE, YWHAH, YWHAQ, YWHAZ, ZBED11, ZC3H12A, ZC3H15, ZC3HAV1, ZCRB1, ZEB2, ZFAND5, ZFHX3, ZFP36, ZFP36L1, ZFP36L2, ZFTRAF1, ZFYVE16, ZMIZ1, ZNF267, ZNF331, ZNF385A, ZNF428, ZNF503, ZNF511, ZNF593, ZNF703, ZNHIT1, ZNHIT3
